Paper: PMC3435504 (part 2 of 5)
Gene lists read by software from the paper's tables and supplementary files (Rummagene). Names were converted to human gene symbols, whatever the organism studied; row order is not kept.

Column: msb201237-s2.xls-Supp_Table_4a-miR-153
Caption: Supplementary TablesSupplementary Tables 1–4, 6
Genes (134): LDLRAD4 ITPR1 SLC1A2 SSBP3 SLC30A3 DLGAP2 KCNB1 DMD KLHL3 FMR1 ADAMTS8 CUX2 SBNO2 PIP5K1C NRCAM FAM168B WIPF2 EXT1 KCNA6 ACVR2A XYLT1 STXBP5L SYNJ1 CITED2 SNCA SLC4A4 BSN PPP3CA ELAVL2 NCAM1 CYFIP2 EFNA3 UBE2W TAGLN3 PPARGC1A SUN2 SPHK2 YIPF2 RAB11FIP2 KLF9 RTN4 HDLBP ME1 PCDHA12 AUTS2 WDR47 LARP1 NUP58 NRGN FAM171A1 PCLO SYN1 NEUROD6 PLCB1 LAMP1 LDOC1 SNAP25 SATB1 AMPH PRDM2 TESK2 PTPRD EPHA4 ATG5 SYN2 EFHD2 AKT3 AKAP6 EFNB2 DLG2 SPTBN1 ATP2C1 DOC2A VAMP2 APP DMXL2 SCN5A ATP2B4 TPCN1 DYNLT3 SPTBN4 KLF5 PCDH8 RYR2 CAMKK2 UXS1 CLTC DUSP3 GPHN ZZEF1 CACNA1C ZFYVE9 BCL11A CARMIL1 APC PLPPR4 HSP90AB1 ROCK2 NPTN RCAN2 SLC9A6 ANO3 SH3GL2 NBEA FLRT2 SEMA4F ILRUN KCNMB2 RYR3 TET3 AKAP5 ARID4A LAMP5 IL12B GAREM1 ATP8A1 ARPP19 BMAL1 C9orf40 HECW1 PPP1R12B CAMK2G NR3C2 RABL3 ZCCHC2 RASA1 SYT1 DOT1L ATRNL1 MEF2C GRB2 NEUROD2 CREM ACVR1B

Column: msb201237-s2.xls-Supp_Table_4a-miR-124
Caption: Supplementary TablesSupplementary Tables 1–4, 6
Genes (468): STAG2 DCAF16 PALLD TJP1 RALA TCF4 GNAI2 CYB5A SERP1 ITPRID2 MTF1 GAS1 EIF3J TMOD1 CHIC2 SCAMP2 TRPS1 METAP2 COL4A1 TFEB GGA2 CCL2 SYNC SORD CDC14B TMEM260 GLCE BTG2 COL5A1 MORC4 PPP6R3 RANBP10 CSNK1G1 ETV1 ST8SIA4 ICE2 SLCO5A1 SEMA6A UNC119B JAG1 MYCBP TDG PGF CD164 DNASE2 ING1 ABHD3 KCNK2 GNAI3 ZBTB20 TMEM248 ZNF654 GALNT10 TGFBR1 ARPC5 PLXNB2 ABCA1 ACVR2B VMP1 PGAP1 FZD5 RNF114 RPIA RBMS1 FXR1 FBXL7 SP1 SLC22A5 NRP2 CPD PLEC PIK3CA VAT1 MAML1 DNAJC1 GATAD2A SLC12A2 PAPSS2 ROCK1 PCDHA3 SRPX SNX4 IGF2R RAP2B JADE3 AFF4 ZBTB5 STC1 GPATCH8 PBX3 ALDH9A1 EDNRB SMARCC1 LRIG1 EZH2 ZNF292 ZBTB39 CAPN2 PCDHA2 LARP4B ACAN NUDT4 IPO8 PRPF40A CERS2 CREB1 AHR PRR3 SGPL1 SUCLG2 EPS8 CTNS POGLUT1 MYO1C RUFY2 RNF216 YME1L1 ASCC2 DCTN4 AGO1 SUCO TNFSF11 EFCAB14 TCF3 SIRT1 ITM2C RCAN1 ELAVL1 RAB11FIP1 PAXBP1 PTPRZ1 PCDH7 PARP16 TWSG1 SOX9 SMAD4 SLC5A3 ARHGEF6 BPNT2 ITGA7 CDH11 LRP6 RPS6KA1 EIF3B MMP16 KLF12 MYO1E E2F5 E2F3 YTHDF1 TOB2 DCP1A PPIF NPAT NAV2 TMED1 ETF1 PODXL INTS15 ZBTB6 SLC35A1 EDEM1 ABHD4 OSBPL8 USP32 PCDH17 ZBED4 RNF19A FNBP1L TPP2 SERTAD3 PPP4R1 OTUD4 NXT2 PTPN12 SEMA5A GMFB LMNB1 NFIX HADH MAPRE1 DYRK2 PCGF2 ST8SIA2 JADE1 GPM6B IQGAP2 LMF2 RNF144A SDCBP SPECC1L MTDH CEBPA ORC2 ABHD5 ADAM19 NRAS ZNF609 SLC25A1 EDRF1 OGFOD3 USP24 DHX40 G3BP1 GLTP PCDHA10 PHKA1 TRIM9 HADHA QSOX1 NAA15 CNOT2 OXSR1 PRRX1 ZFP36L1 RAP1B LMAN2L PROSER1 DHRS1 DENND1B PNN CTNND1 LCP1 LITAF CCND2 CD151 RALGDS CTDSPL CBL DDX3X ARF6 PIM1 CEBPG SNX6 PRKD1 CHD1 MITF BCAN STAT3 CRYBG3 TEX261 TMEM168 RAB14 NEK4 VANGL1 TMED10 ZNF706 SAR1B RAI14 ERF TRABD MGA SLC25A20 PDE4B ZFAND3 STEAP3 HIPK1 TRAM2 TOR3A PDCD10 SEMA6D NFIB SIGMAR1 MAT2A VIM PKN2 SMAD5 GAS2 PIK3C2A SMCO4 KPNA4 AGPAT5 KCTD5 SCUBE3 DNMBP TRIB3 HIP1 PTPRJ ELK3 SLC16A1 CAV1 VEZF1 ST8SIA1 IRF1 PLIN3 PGM1 GAPVD1 FRS2 ACADVL DESI2 ALCAM BACH2 DUSP6 PARP1 VPS37B CNN3 IFT56 HMGXB4 TUBG1 PRRC1 SP3 BCAT1 PELI1 SNF8 MGAT4A NME4 AR EYA4 INTS6 WIPF1 ACSL1 INSM1 TSKU IPO5 TNRC6B SUSD6 NAMPT PCDHA6 LRRFIP2 KLHL24 SH2B3 PLOD3 ANKFY1 PRPF39 FERMT2 SPRY1 SERTAD2 EEA1 PHC2 CTDSP1 REPIN1 EN2 CPSF6 NRP1 NHLH1 TUBB6 ATP7A ONECUT2 PTBP1 LUC7L2 DCHS1 MLEC EYA1 FCHSD2 SNIP1 USP1 MKRN3 SRSF6 RFX4 WTAP STX2 USP6 CDK4 FZD4 RAB38 UBE2G1 KLF13 DPY19L4 ATP6V0A2 MPZL1 RBM12 ELL2 WAPL RCOR1 ARFIP1 EGR2 LRRC1 VAMP3 MYH9 SLC4A7 ABCC4 NEBL RHOG AXIN1 HELZ KMT2A VCAN CARHSP1 EIF4G2 BAZ2B OSBPL11 TBC1D1 GYS1 DENND4C AK2 CEP350 MKLN1 ZMPSTE24 CEP43 APBB2 KPNA3 BCL6 P4HA1 SEC13 GRIA4 GOLT1B UGT8 SLF2 ANXA5 SPTLC1 PLEKHF2 TLN1 TEAD1 AMMECR1 PLP2 RBL1 NAV3 ADAMTS9 MDK GCN1 RPS6KB1 MYO9B ITGA3 MTF2 ZNF219 SDF2L1 POLR3G SOX12 CDH2 RARG NEUROD1 CHSY1 ZCCHC24 CCNL2 CACFD1 PCDHA5 PLXNA3 HNRNPA2B1 RAP2C MAGT1 GFPT2 MAPK7 ATAD2B MAP3K1 SYPL1 GID8 TLCD3A FURIN FKBP15 VGLL4 FRMD4A ASF1A RAF1 FGFR2 MID1 SREK1 SGK1 CCDC88A AGFG1 HMGA1 ATP6V0E1 PLOD2 ENAH SNAI2 SNCAIP IQGAP1 CALU ARMC1 E2F6 FAM76A PSKH1 ETNK1 QSER1 CBFB KATNBL1 DLG5 LAMC1 XPO4

Column: msb201237-s2.xls-Supp_Table_4a-miR-182
Caption: Supplementary TablesSupplementary Tables 1–4, 6
Genes (192): CEP170B BHLHE41 NFASC TIAM1 L1CAM IP6K1 PRRG3 RNF208 ATXN1 EGR3 RAB6B ABCA2 NSG1 RETREG1 RGS17 SEZ6L2 NPTX1 PRUNE2 ADGRL2 RERE DHCR24 TEX2 ABLIM1 EIF5 MRAS FGF9 DDAH1 ESYT1 ADCY2 SLC1A1 CCDC92 RNF44 CYLD FBXO41 CYRIB RASA1 PPP3R1 STARD13 PAX6 ASTN1 ELMO1 NAGPA TTBK2 PRKCE DYRK1A ZER1 SLC30A1 PDZRN4 C2CD2 ANK2 ESRRG SS18L1 FMR1 RALGPS1 BRWD1 WDR47 KCNK10 GPHN WNK1 VAV2 KLHL2 MEF2C NCAM1 MMD NSD3 ARHGEF12 OXR1 ELAVL2 ADGRL1 BCL11A ARHGEF3 SLCO3A1 DIXDC1 RAB40B RFTN1 SMAD7 SCN2A NUAK1 NCALD INSIG1 RAPGEF4 AHCYL1 MYRIP NR4A3 MAGEL2 AREL1 RTN4 KCNJ2 DCUN1D1 CLIC5 KIF1B CACNB4 MRTFB KLF5 RIMS3 ANK3 ETS2 CAMK2N1 EPHA3 DLG2 EFNB2 CD47 RAC1 MAF KCTD2 ARID4A CADM1 MED14 WIPI2 GEMIN8 PCDH8 FBXW7 GNAQ FAM171A1 MAPK9 USP5 PARM1 MACIR GCNT1 TBC1D22A CBFA2T3 MYO19 REPS2 GRB2 SDC2 NRCAM CDC37 RRAGA TENM4 FZD3 CACNA2D2 CHST10 PRKAR1A PPP3CA SLC7A8 UBE2L3 TRIM8 ITPR1 ERC2 CPEB1 TACC1 CAMTA1 LUZP1 VPS26A KCMF1 MORF4L2 GRM5 COL13A1 DLGAP2 ANXA11 GPR22 PCMT1 NDRG1 NPTX2 ILRUN NRN1 B3GNT2 SLC1A2 DOCK4 BDNF PRKACB REEP1 MBNL2 RAPGEF5 RIMBP2 PLCH1 ADD3 TPD52 PC LGI1 OCRL TMEM47 CHST1 KLHL18 SLC39A9 PLPPR4 MAP1A PPP1R9A SKAP2 LMTK1 LIMCH1 ATP8A1 CACNA2D1 HDAC9 RAB11FIP5 CACNB2 GRIA3 ADRA2C AAK1 MAP1B SPIN1 TSC22D3

Column: msb201237-s2.xls-Supp_Table_4a-miR-34
Caption: Supplementary TablesSupplementary Tables 1–4, 6
Genes (124): NEUROD2 LGI1 RNF128 LHX2 SCN2B B3GAT3 FGD6 PID1 ARID4A MTMR4 DGKZ TTC19 RIMS3 SCN2A RAP1GDS1 GDAP1L1 CELF3 PKP4 RALGPS1 NPTX1 RPS6KA4 PEA15 CA7 NDRG1 PRKAA2 SEMA4F TANC2 TMEM109 PNOC MAP2K1 EPHA4 CRY2 CA10 ARL8B CNTN2 TMEM184B SPTBN2 GPR22 CACNB3 SGSM2 XYLT1 RNF34 WSCD2 PPP2R5A CAMSAP1 SIDT1 PPP1R11 ABCF3 SATB2 FOXG1 MAP1A PLCB1 SLC30A3 SLC35G2 MYRIP PACS1 PRKACB GRK6 ACTR1A CNTNAP1 NRXN2 AP2S1 FBXO41 CERS6 FOXJ2 SLC25A44 RAB11FIP4 NR4A2 ASIC2 ATG9A NFE2L1 AXL VAMP2 ASB1 PLPPR2 BCL11B ARHGAP1 ARHGAP26 ZER1 SIDT2 SLCO3A1 NRIP3 CACNB1 CDK6 MLLT3 SATB1 SYT1 DIXDC1 RNF41 KLF4 ANK3 PTPRD GREM2 ALDOA PTPRM EFNB3 CPLX2 WASF1 PKIA CDH9 MAPT GRM7 DOCK3 PPP1R16B MCFD2 DDX17 CNTNAP2 ABR RNF44 ADGRL1 MET BEST1 TPD52 AKAP6 SYN2 MPP2 UBP1 CBFA2T3 JADE2 ANK2 CAMTA1 SRPRA SYNJ1 RELN

Column: msb201237-s2.xls-Supp_Table_4a-YY1
Caption: Supplementary TablesSupplementary Tables 1–4, 6
Genes (334): MAP3K1 ZNF606 SGCB SPOUT1 RPS3 RBM4 ZFP37 SSR4 ORMDL2 PRPF38B SUMO2 LUC7L3 SF3B4 GDI2 ZNF562 MRPS28 IER2 CDC23 SENP7 NDUFA7 CREBBP GID8 ARHGAP19 HIRIP3 THOC2 EMG1 ADNP PRRC1 TAF12 HOXC6 PSMA2 PPP2R2A DKC1 LMNB2 ZXDC NUSAP1 POGZ TNKS2 GANAB AAMDC SINHCAF ERGIC2 PCGF2 NELFA TIA1 SFPQ DCLRE1A ARID1A LSG1 C5orf15 TIMM44 UBXN7 BTF3 KANSL2 RBM22 S100PBP ZZZ3 PLOD3 NIP7 BPTF MFAP2 DDX21 PDSS2 OIP5 NUP205 CHFR CDC73 PNISR MRPL42 KIF20A UBE2S TMEM87A RPN1 EWSR1 IPO9 UNC119B MTX1 ACADM HELZ RPS8 SRR PNN RPP30 TMEM248 SSBP1 SMC3 BNIP1 EXOC7 CDS2 DHX35 WSB1 SLC5A6 RAP1B WDR43 ATF1 METAP2 KARS1 EIF3B SYNCRIP NKIRAS2 LMNB1 EXOSC10 NT5DC2 INTS9 TIMP2 ACIN1 DEK MMADHC PPIE RAB7A CDK5RAP2 MRPL52 YES1 LSM12 KDM3A KDM5B DET1 DVL3 PTBP1 TSR1 PHLDA1 MYDGF MED1 KDM7A USP24 ERH RRM1 NCBP3 MSANTD2 STAG1 HOXC10 BMI1 EIF4A1 CTDNEP1 TOR1B KNTC1 RBM5 RAD1 RCAN1 INTS7 MORC4 NHLRC2 ZMAT5 GTF2B MED4 PAPOLA ZFYVE26 TSPAN14 BZW2 ZNF432 TARDBP YME1L1 ITCH STAMBP PRMT1 TMEM39A MRPL9 ZBTB20 POGLUT1 CHTOP GOLPH3 SRSF2 MCMBP COIL PTCD3 PUF60 PDGFRA PRPSAP2 GART DESI2 NPC2 DEDD RPL10 BUD23 POLR2D MFN1 SAP30BP AMMECR1 RSF1 TRIM14 C6orf62 HDAC1 P3H4 LSM7 RBM4B KHDC4 ZWILCH EEF1D STX10 ID3 WDR77 INTS8 LMAN2L RPL12 ACTMAP ELOB MYO9B GPN1 PRMT5 NCAPD2 MIS12 GUSB RAB14 HMGN4 HEATR6 RDX H2AC6 BAX PAGR1 EXOSC5 ARID4B HNRNPUL1 RBPJ GLOD4 JADE1 MANF SEPHS1 PPP6R3 TAF5 DNAJB5 PPP1CC EMSY SPAG5 EXOSC2 CUEDC1 TRA2A DOLPP1 SMC4 ELP4 HIKESHI YBX3 SUCLG2 MORC2 VEZF1 SRSF6 KIF15 POLR3E ZCCHC10 RBBP4 SDF4 ZNF764 HACD2 RACGAP1 MTDH METTL3 CDK2AP1 EIF4G2 FKBP10 CNOT8 NONO HMGB2 EP300 AUP1 MED28 CHD4 ANKRD10 APIP OS9 CLN3 TTC31 DHX15 AURKA PATZ1 SAFB CAPRIN1 NUP88 PPP1R14B PHB2 RAF1 HNRNPL PPP1CB MAML1 DHTKD1 PCNA CAPZA2 MAZ ATRAID EIF4E RPL24 TCF4 TRIM34 ZNHIT1 PRPF39 ENTR1 LRIG2 QTRT1 DNAAF5 SZRD1 RBM12 RNF114 RPL13A H3-3A COG2 KDELR2 ECI1 YIPF3 SDHC PHACTR4 ZNF207 ING4 SFXN1 PCCB SNW1 JARID2 ZNF586 NOL11 SEC23IP LRIF1 DDX39A RPL14 CRYZ SRSF1 CCDC59 TMED2 PPP4R1 TXNDC15 NFYC LSM14A JAM2 DTL UPF3A DDX23 THOC6 TP53I3 POLR3D LSM3 UROD DLG5 ANP32B PRKAA1 RBL2 SNRPA USP34 CDKN1B

Column: msb201237-s2.xls-Supp_Table_4a-miR-29
Caption: Supplementary TablesSupplementary Tables 1–4, 6
Genes (230): SPAST PDGFC NFIB NKTR ATP7A RCOR1 FRMD4A SFPQ RHOBTB1 CCNT2 ZBTB10 MACROH2A1 MFAP2 PIK3R3 ZFYVE26 PTP4A1 SPRY4 GAB1 USP34 CSGALNACT2 ZMIZ1 SH3GLB1 PROSER1 KLF12 COL11A1 NREP MAP4K4 AFF4 KCNIP2 HS3ST3B1 ENAH ARVCF PHC1 DNMT3A TRAF4 DYNLT1 NECTIN1 MLF1 GNG12 NKIRAS2 PSME4 TMED9 AGO1 NCOA3 DOLPP1 TSPAN14 TET3 CLCN5 JARID2 TMEM255A MARK3 EPHB3 LIF RRAS2 AMMECR1 PCDHA10 NASP CDCA4 DGKD PCDHA5 DCP2 JPT1 OTUD4 ZBTB5 MCL1 SETDB1 MFAP3 STAG2 TUBB2B COL3A1 DAG1 COL6A3 PXDN ONECUT2 COL4A2 ANKRD49 SPARC COL4A1 AKAP13 PGAP1 VCL ABL1 CA3 EMP1 TAF5 PAN2 RND3 COL5A2 BTG2 CAV2 POGLUT2 GMFB KPNA4 TRIB2 PCDHA2 PHF21A SNX4 ZC4H2 PRR3 OXTR CHFR EIF3J ELN UBTF COL1A2 CELF2 HSPG2 SOX12 PCDH17 MAT2A NAA40 MAZ DDX3X FERMT2 LRP6 SMARCC1 ADAM19 KMT5B ADAMTS9 ZNF609 KDM5B BACH2 HELZ COL15A1 NID2 DENND1B IFI30 FOXO3 CTNND1 MBTD1 KCTD5 ERLIN2 CCND2 C5orf15 ABHD4 PCDHA3 TSPAN9 GARRE1 KDM6B RNF138 PRKG1 SP1 COL9A1 LPL NKAPD1 BLMH CANX HDGF SPRY1 TRAFD1 RALA IL1RAP SLC31A1 DCX WDR26 CPEB3 ROBO1 CCNL2 MAFB SGK1 CBX1 SETD5 CALU SERPINH1 EN1 LAMC1 ELF2 IREB2 NAV2 ARNT CENPB TNFRSF1A PPIC NLGN3 HNRNPF RLF MMP2 LARP4 TNRC6B DNMT3B COL1A1 EIF4E2 NFIX SLC16A1 PTEN CAPN7 PDGFRB HNRNPUL1 CACNG4 GOLGA7 FSTL1 ABCE1 YBX3 ATAD2B REV3L KLF13 TSPAN4 EML4 MYBL2 AHR VASH2 DIABLO CNOT6 PPM1D GPX7 KCTD3 RNF19A EHD2 COL5A1 CHIC2 TCF4 NAV3 LARP4B ZFP36L1 CHSY1 TDG BAK1 FBN1 RFX7 ZNF282 ADAM12 MSTN CREB5 DCAF7 ZFP36 ZNF532 PCDHA6 TRIM9 VEGFA FOS

Column: msb201237-s2.xls-Supp_Table_4a-miR-140
Caption: Supplementary TablesSupplementary Tables 1–4, 6
Genes (82): FAM120A NUTF2 KCND2 PDGFRA FAT4 WIPF1 TNFRSF12A NKIRAS2 EPHB1 ADAMTS5 ZEB2 GYS1 BNC2 CHD8 ZIC1 ZNF148 RRP15 DTNA PFN1 VAMP3 CALD1 TAF5 ACTN4 VEGFA ZKSCAN1 JAG1 TMEM260 DDX3X LMAN1 HNRNPA2B1 MAP3K8 MGAT1 NAV3 CHD4 MEX3C SLF2 DSCAM ZNF654 SLC25A13 SIRAL2 KATNBL1 ADAM9 SNX2 STAG1 TBX3 PFKFB3 CUL4B BTG1 FZD5 MED13 IGFBP5 CUL3 HNRNPH3 ATF3 FAT1 OGT TOX3 CREB5 E2F3 RPS6KB1 CEBPA ABCC4 MBNL1 TAB2 ZBED4 BACH1 BCL9 CSNK1G3 USP34 BAZ2B SPRY1 SOX4 SLC38A2 ZBTB10 CTCF RNF19A EYA2 ARID1A YES1 EFNB1 CSK PPP1CC

Column: msb201237-s2.xls-Supp_Table_4a-NKX2-5
Caption: Supplementary TablesSupplementary Tables 1–4, 6
Genes (440): HDAC1 GINS3 ODR4 MAP3K7 CD63 SMCHD1 UBTD1 LSM3 BTF3 NECTIN2 ESRRA RPA1 NOC3L COL9A3 SLC4A2 HDAC3 CTSO NUFIP1 POLE3 SERTAD2 ISG20 ACTA2 HSP90B1 CHST11 RBMS1 PIGF RAD51 TRIM24 SEC11A HSPE1 TXLNA DCLRE1C TGFB1I1 EIF4A1 SKIC3 SOX12 BID STAMBP SNRPG CHD7 SMU1 TDP1 RPS19 DPY19L4 WLS ITSN1 SNRPB MORC3 DDX18 CBFB TAF1A KHDC4 MSX1 S100A4 MYD88 CD164 NCAPD2 NIP7 RAI14 KNOP1 GLB1 IFI35 FOXO3 PRIM1 FPGT LAMC1 MCL1 UGGT1 CAPN5 RAB7A SEC24A NCKAP1L SLC3A2 DCTN4 DNMT1 MOSPD1 UBE2S PFN1 TPRKB TRAFD1 ERAP1 FERMT1 FAS GMPPA ADAM10 RPL6 PHLDA1 NUSAP1 ADM HK2 IPO4 SYPL1 VAMP4 NFIC CUEDC1 VEZF1 PRKAR2A PTBP1 AHCY PPP1CA DDIT4 SUCO ENTR1 LSM7 MMP2 OAS3 XPO1 GNG5 FKTN WWTR1 LIMA1 CANX CDK5RAP3 C1S KIF20A GPN1 ZFAND3 YBX3 TOP2A BCL6 IL13RA1 RFC4 AURKA CDK4 NCBP2 CCNT2 ABHD2 ESPL1 CTSV PDLIM1 IFIT3 RNF38 MIF NRIP1 VGLL4 PRCC TRIM34 FEN1 INTS7 TRAIP CMTM6 TPR ADNP SLC25A13 TNC H1-2 IRAK4 TSN WSCD1 DPYD E2F5 TRIB3 ALCAM TMEM50B NMI CDC25B UBE2E1 ASCC3 GSPT1 MCM6 TMEM208 EEF1AKMT3 IRF7 DDIT3 PCDHGC3 SRP72 CPT2 BAZ1A SNRPE LRIG1 IGF2 SOX2 GALNT10 CAT MSANTD2 BAX TULP3 PDE9A TM9SF1 ZNF611 SRSF9 HAS2 ABCA1 HOXA10 DNAJB1 HELLS NLGN1 SEPHS1 CHAF1A PLOD2 IL10RB MANF CAAP1 LSG1 SIVA1 UEVLD DTL MCM7 ATF1 GPR17 TIGAR P2RX7 SSR4 LSM5 GAPVD1 WRN POLR3D ARHGAP17 SMC2 PCMTD2 TP53I3 ZNF195 SPCS3 SOX9 ADORA3 OIP5 NCBP1 RPS16 METTL1 PLAT ZMYM1 SLC75A1 TRIM21 TAGLN2 G6PC3 EDEM2 PARP4 ZNF227 CENPA GMNN TRA2B RCOR1 CHFR ZNF266 ZNF20 ERAP2 PRPF3 CD14 HNRNPF RCAN1 C11orf24 TGFBR1 SSR3 EIF2B1 PSME2 CYB5R4 EIF5A GTF2A2 DDX19B SORD SERBP1 CHD4 FNBP4 GSDME ITGAV DNASE2 NBPF1 CCN1 IFT81 SNX6 FOXF1 IGSF3 WEE1 GLTP BUD31 BCL10 ATP6V0E1 CAST RPS3 RACGAP1 WDR43 HNMT ARPC1B DARS1 ANP32B GNL2 VAT1 ATP10D ZNF292 NIPBL MYC FNDC3B DYRK3 TGS1 TTC31 CORO1C TMBIM4 CTBP2 CUL4A IFI30 MDK SLC15A3 AGO2 OSGEPL1 GUSB TMEM45A PLAUR RFX7 ZBTB5 NUP85 PCNA CBLB BNIP2 CLN3 ETV1 ORMDL2 CREB3L2 RAP1B YJU2 HMBS IGFBP7 AGO3 WDR1 MBD3 SERPINA3 RBCK1 CRIPT STX10 KPNA4 RFWD3 NIBAN1 RUVBL1 FLAD1 PHC2 ORC6 PIGN TASOR2 KDM3A MCM5 PARD3 AEBP1 PLEKHF2 ARID4B RRAGC TSPAN6 RAB29 NUDT1 TRIM5 PSMA7 BMP2K OXSR1 LRP10 NFIL3 RRP15 SFPQ GPNMB GEMIN6 BPNT2 ZEB1 GBP2 KIF23 CKS1B RETSAT NXT1 YRDC SAR1A BACH1 IDH1 NAT1 LYSET DDX21 RACK1 CIB1 IFNGR1 MAT2A CHTOP PDIA5 APH1A CCT2 HNRNPAB HAT1 GYPC RPL18 TAF11 SAP30L PHC1 SPTLC1 P4HA1 S100A6 MAPKAPK2 RMDN1 MT2A AGA PROS1 FANCL CCND1 TMCO1 PRKAA1 GTF2H3 TTI1 DNPEP RSF1 NUP62 ZNF107 GTF2E2 BTG1 WDR73 SELL NES NFKB1 LOX BANF1 MAGOH PXN YES1 MKI67 NUP205 INTS12 TRIM14 APOBEC3B MCAM TEX10 FZD2 CAPG IER2 NRP1 LAMB2 DVL3 RCBTB1 TTC27 UGDH RB1 MCUB IMPDH2 TRAM1 STC2 DR1 NUP93 SPDL1 NDE1 CTNNBL1 ACO1 PRKD2 TMEM87A WIPF1 RSU1 ATAD2B APBB2 AAMDC PGLS

Column: msb201237-s2.xls-Supp_Table_4a-STAT1
Caption: Supplementary TablesSupplementary Tables 1–4, 6
Genes (280): NAV2 NGFR ESRRA TNIP2 COA4 CHST11 TRIP13 RNF38 RBM3 LMNB1 DTL SLC1A5 GSTK1 LGALS3BP MYB MAFF NABP2 PNO1 PRPF4 S100PBP VAMP4 PDCD6IP TBCCD1 SMURF2 MED12 SEC61G CPEB3 HOXA1 UEVLD PAXBP1 KIF20A ZC3HAV1 BUB3 GNAI3 CHUK TNPO3 FANCI UBFD1 ABCC4 COL11A1 DDIT4 PAIP1 MCUB FRAT1 HNRNPA2B1 SERPING1 DDX23 CRY1 E2F8 FXYD5 ZNF410 ACTMAP HAUS6 ATP8B1 FUS DNAJB1 AGO2 LSG1 SP110 MVP ADGRA3 LSM14A MAP3K14 MT1X DFFB DDX56 IFI35 EIF3I BPNT2 NRP1 LRP10 JUN MRPL42 SOCS2 IFRD1 IFNGR2 PHB1 GMPPA ORC2 CPT2 FZD5 S100A3 THADA CD63 MAP3K6 IRF1 TXLNA DUSP4 RAB27A EGR2 ZNF140 INTS7 IFT20 KAT2B SERPINH1 DIMT1 ING3 EIF4E2 FNDC3B ARL4C DDOST TARS1 SLC5A3 RPN2 LIMA1 NUP88 STK3 CDC20 HAS2 TBL1XR1 GIN1 LAMA5 CEBPZ CCDC102B MYO1C PKN1 TOR3A BRCA1 PSRC1 DLG5 NMI CASP7 TGIF1 SCAMP2 IFIT3 APBB2 RECQL DEK RACGAP1 PRC1 GAR1 DYRK2 IFI30 ARID4B PRIM1 MAVS LAP3 COPB2 TMEM267 ELOB MYD88 FKBP14 AUP1 HNRNPM RHOA IPO4 PROS1 C3AR1 PLXNB2 MEMO1 CDC73 YBX3 COPZ1 PUS3 LGALS1 COL4A1 HSPE1 ZNF419 DSN1 HSPB1 DPP3 DDB2 IL10RB ASF1B PHACTR4 MTDH ZFYVE16 ADAT1 AATF GLA EIF2AK3 IFNAR2 ARF4 TCF12 KIF2C CCDC47 RPS21 PGF HOXA10 DENND1B RELA H6PD SLC35D2 SKIC8 TMEM121 MRPL3 H2AC6 PLCG1 SGPL1 HSPBAP1 EFNA1 SMC4 PRKD2 MIS12 CD58 TCF4 ZNF24 HYPK NCSTN RIT1 MCPH1 HIKESHI TMEM248 ABCD3 BCL6 ACAD8 UQCRQ COL4A2 TMEM208 MTG1 SH3GLB1 H2AZ1 CYBC1 RPL18A PKMYT1 CBFB ZNF200 PIBF1 SAP30 C1S NUP107 NFIB DDIT3 VASH2 HNRNPF PIMREG GADD45G TIMP2 TAF11 VEZF1 AIRIM MORC3 POLR2F TSPAN31 C1RL IRF7 TM4SF1 ZNF195 INTS8 FTSJ1 SMC6 PPCDC INTS9 RBM12 TRIM14 ZMYM1 GOLT1B CBX3 ZNF227 RHBDF1 DIS3 RAP1A TDG TBC1D31 TNC POLD2 EDEM2 STAT3 ZSCAN16 DCLRE1C FPR1 CDCA3 MAK16 ETV6 FBXO5 UBE2L6 IPO8 IRF2 HAT1 CUEDC1 CD9 TRMU CEP55 ALPK1 BPGM IGFLR1 MSX1 ANKHD1 SCP2 MTX1

Column: msb201237-s2.xls-Supp_Table_4a-miR-25
Caption: Supplementary TablesSupplementary Tables 1–4, 6
Genes (165): CNNM4 PDZD2 ITPR1 CAMKK2 WASL CALM3 NSG1 PIP5K1C ULK1 PCDH11X PEAK1 PPP1R9A KLHL18 INSIG1 SNAP91 NEFM ERC2 KCNK10 PHLPP2 MACIR RGL1 MMD HERC2 B3GALT2 PIP4K2C FMR1 BCL11B CEND1 VAMP2 DNAJB9 EBAG9 NEFL NR4A3 SYNDIG1 CTNNBIP1 ADGRB3 ZNF385D PTPRK CBFA2T3 LUZP1 TECPR2 KLHL3 SPTBN4 LGALSL MYO5A BSN GAP43 NEFH LRRC20 PLEKHA1 GRM2 SRPRA RBFOX2 PRKAR2B SPHK2 CLDN11 CHGA MBOAT2 SYNJ1 MARK1 SYN2 CCDC186 DLGAP2 GRIA1 PPCS SRPK2 SORL1 GRIA3 ATRX SLC17A6 FHL2 NLK STK39 MOAP1 CDH10 FBXW7 NSF UGP2 NPTN P2RY13 KCNJ3 PTPRO NECAP1 IKZF2 NSMF GRAMD1B NOMO2 UBE2Z SNN ABCG4 DYNLT3 RYR3 UPF2 ATXN1 CDK16 SMAD7 TULP4 ZNF804A CIT BCL11A HCN2 MARF1 ADAM23 TPCN1 ESRRG TEF SSBP3 SLC24A3 TSC1 ELOVL4 LONRF3 DCAF6 NCOA1 MYCBP2 ARHGEF17 RGS3 SLC6A1 ADCY3 GATA2 GRM7 RIMBP2 MAP2K4 TTC9 PCDH9 SOBP CEP41 TWIST1 DCAF8 MAP1B LDLRAD4 PDS5B RNF44 TRAF3 HECW1 NPTX1 C21orf91 TMEM184B PRKCE ZFYVE21 TACC2 PTPRD LIMCH1 PER2 RPS6KA4 WWC1 SH3PXD2A BCL2L11 ZCCHC2 GOLGA3 S1PR1 SLC9A1 GPBP1L1 SLC12A5 PLEKHB2 ZBTB18 MYT1L PITPNA CPEB1 TRIM36 KLF4 WDFY3 MGLL NFAT5 BLTP1 CDC42

Column: msb201237-s2.xls-Supp_Table_4a-miR-132
Caption: Supplementary TablesSupplementary Tables 1–4, 6
Genes (115): ZNF395 CEMIP2 CREB5 SALL1 PPP2R5C OSBPL11 SEMA6A BRCA1 DNMT3A NOVA1 H2AZ1 PSMA2 SRSF10 CBX1 USP9Y USP15 OSBPL8 BTAF1 TEAD1 KCNK2 SAP30L ARID1A DAZAP2 BTBD7 ADAMTS5 SCN3A UBE2D3 BNC2 CALU DYRK2 DPYSL3 FOXN3 ZNF207 ANP32A FEM1C SPRY1 DESI2 EP300 POM121C NFIB PTCH1 DAZ3 DAG1 CNIH1 MEX3C BNIP2 STAG1 SGK3 HNRNPH1 PRP4K FOXA1 MEIS1 SCN1A FUBP1 QKI PRKD1 C1QL1 ACVR2B CERS2 SOX4 PPM1G ARMC1 JPT1 BTG2 SEC24A DACH1 ZNF516 CELF2 PAPOLA AFF4 RND3 TCF7L2 DEDD BCAN KDM5A TEX30 GMFB STX16 CD164 KDM5B NREP PXN SEPHS1 PHF20L1 ZNF292 ZEB2 SRSF1 AGO2 SOX11 FOXO3 FUBP3 PTEN FXR1 MMP16 HNRNPM SOX5 ZFC3H1 RDX SIRT1 MEPCE TRIB2 DAZ4 PNN TCF7L1 SETD5 SOX2 H3-3B LRRFIP1 SPTSSA HMGXB4 ETNK1 HIC2 TAF15 CPSF6 TUT4

Column: msb201237-s2.xls-Supp_Table_4a-MYCMAX
Caption: Supplementary TablesSupplementary Tables 1–4, 6
Genes (406): PCGF2 NME4 NXT2 LUC7L3 TRPS1 GTF2IRD1 HOXA4 PABPC1 ENTR1 SETDB1 SDF4 MCM7 RFC4 CBFB FNDC3A TXNRD1 NUP50 DPYSL3 RPP40 SMNDC1 BUD31 TOP1 CNIH1 BCAT1 CANX CTBP2 SOAT1 CDV3 URB2 EXOSC5 ISG20 SMG1 CAD SOD2 WDR26 MTCH2 STAB1 ZNF84 ZBTB25 H2AZ1 APRT KIF18B NOP10 NOL8 NME1 TLE3 NOC3L SLC26A2 RASSF2 PHB1 PPP1R14B KLF11 PDCD6IP HES1 CEP83 ABHD2 KIF20A SIRT1 HNRNPL TMED1 GOLIM4 DDX5 GANAB WSB1 URI1 SAYSD1 HILPDA ANP32B PDIA5 MVB12B MCM2 GBE1 NUCB2 SYNCRIP PUS7 HMGN2 SETD6 CDK4 SLC39A1 HSPD1 ID2 HMOX1 STX6 NFIC HIF1A TFB2M HMBS STAT5B XBP1 DPH2 CENPM ATF1 ABL1 DVL2 TMED3 FLVCR2 TCIRG1 RBBP4 PTBP1 RRP1B S100A6 EN2 DNAAF5 CLN3 SLC25A13 MXD3 ATP6V1G1 STEAP3 SSR1 SRBD1 POLD2 CENPF SHMT2 NEMP1 MSH6 EIF4EBP1 IGF2R WDR6 TMED10 GNB2 DCTN4 E2F5 EEF1AKMT3 SLC39A6 FANCC EEF1D IVNS1ABP BCL6 TAGLN2 TOPORS ZIC1 AATF SREK1 H1-10 AGBL5 PLP2 PDIA4 GNG12 GALNS DNA2 PFAS KLF12 MTERF3 QTRT2 AIDA EIF3B CDCA4 EIF3A SDC1 CDKN2C EIF4A3 HNRNPA1 B4GALT2 GNL3 CHD9 BOP1 LSM14A RAB31 DUSP5 PKN2 RCBTB1 KANSL1L CACFD1 HEXA ZNF593 COPZ1 PHF20 CDK2 UBE2C AGO2 MEX3C YBX3 EIF4A1 REPIN1 UCKL1 ALDH18A1 IPO4 FOXO3 NME2 ITGB2 MEX3D CENPU NIP7 CD320 RCAN1 TMC6 SNRPA HMGN4 STAT3 LAP3 TIMM8B LMNB1 RBM15 QKI PCID2 TDG AIMP2 UTP6 ZNF146 NUP88 VASP NECTIN2 ZZZ3 SCRIB POLE3 DDX39A HDHD5 OSBPL8 CHAF1A KDM3A BYSL MYDGF EIF4G1 TXLNA FEN1 G6PC3 SLC33A1 SLC61A1 DBI RSAD1 THADA PKN1 GLRX3 HEATR1 GSDME TMEM248 ACY1 UBFD1 RAP2C MAPRE1 AEBP1 ARMCX6 CUL4A KHDRBS1 P3H4 MYL12A IGF2BP3 MED13L MED20 BUB3 HOXB7 METTL1 KHSRP FBL UNG FKBP5 RPS8 NARS2 ABCA1 WDR77 ETV1 CCNB1 MGA CENPT TRMO KPNA4 BAX CORO1C DAD1 RRAGC SSR3 UGDH NUP153 FERMT1 MVP PGAP6 GMPPA CEP192 EIF3J NOP56 FJX1 ERF KDM4B CD63 HNRNPF NECAP2 RAB29 ZFP36L2 SERF2 ZBTB10 DIMT1 CD164 FLAD1 ALDH3A2 METTL3 DYM HSPBAP1 FAM174C ABCC1 TNFRSF21 DEPDC1 U2AF1 BTF3 JADE1 PNO1 HSP90B1 LRRC59 SOX12 GLA SEC23IP KLF13 DAZAP1 SLC25A17 ADSL NFIB KNOP1 DDX31 ITPA OSGEP POLR3D GALNT2 GYG1 RAD9A TRIP13 PRPF3 TAF5L HSPE1 NCBP1 QTRT1 TSPAN4 ZHX2 GNS ZFYVE26 CTSA PUM3 DRC9 LAPTM4B PDLIM2 PARPBP PDSS1 WASHC4 CYP20A1 ADAM10 RPS2 SLC39A14 HOXA5 UBE2S ROBO1 RALGDS BPTF CCDC47 ABCC4 COMMD3 HNRNPUL1 UBAP2L ESRRA TRIP6 FOXM1 MKLN1 ATIC SHLD2 SIAH2 MED13 NT5DC2 OSGEPL1 RAI14 NOTCH1 ALG3 TIMELESS GNL2 FBXO5 MED28 WDR43 NUBP1 PLIN3 ACLY ATRAID BFAR APEX1 RAB7A AFF4 IFI30 WEE1 XPOT FKBP10 DESI2 MORC2 ZBTB1 PLK1 ATP6V0E1 HPS5 GUSB POU3F2 IFT81 TMEM51 SMARCC1 GAA USP32 POLD1 RXYLT1 KLF6 TSTD2 BMI1 CAPN7 TEX10 EN1 AGPAT5 UCP2 PODXL RPA1 TAF12 IKBKB ACTMAP SEC24A PAK1IP1 EIF4E

Column: msb201237-s2.xls-Supp_Table_4a-NFYB
Caption: Supplementary TablesSupplementary Tables 1–4, 6
Genes (207): ARC RECQL PDGFRB BUD23 CCT7 SOX2 KIF20A CTDSP2 TPX2 PCNA MAML1 EPHB1 CDC23 NANS RRN3 SNRPA NCAPH NPC2 HNRNPA1 SON LYPLA1 H2AZ1 PSMC3IP HMGN1 RBM4 QTRT2 DDX5 RP2 TOP2A ORC6 GATAD2A CDKN3 TMSB15B CENPF PDIA3 RBM3 USP39 WDR5B CDC6 RFWD3 GOLT1B ZBTB20 ZBTB10 MSX1 DHTKD1 DTL LMAN2L WDR3 CDV3 PSPH GART PAN2 USP1 NDE1 UCP2 SOX4 EIF2AK3 PRCP SPCS3 MEX3C NABP2 H3-3B CNN3 AGPAT5 NEK2 HP1BP3 TNRC6B AASS COPZ1 KIF14 PLK1 CKS2 LPL HIF1A RPA2 NUCB2 WDR19 CHEK2 GTF2B CAT E2F3 HMGB3 INTS7 CCT6A HNRNPL RPS2 RPN2 TAX1BP3 RPLP0 MPZL1 TK1 HMG20A CEP57 LMBR1L AMH NT5DC2 PRPF31 DEK ACTL6A CENPA DBI NFATC3 SMG9 CCNG2 VASH2 FZD2 HNRNPUL1 ZBTB5 MORC2 SPC25 TGFB1I1 LMAN2 ZMYM2 CEP55 TACC3 SORT1 DUSP6 POLR1E CLCC1 ELAVL1 NUP93 PLIN3 CNBP NAV2 LRIG1 TULP3 TXNIP MIS12 CDCA4 CCNB2 EIF4A1 MBD3 SUCO ZNF177 HNRNPAB BLM ETF1 KPNA4 LRIG2 PRPSAP2 KCTD9 CKS1B GTF2IRD1 BAHD1 E2F8 TRIM9 ATF4 PPFIA1 KIF18B BPGM OS9 GAN NCAPD3 PRR11 CDK5RAP3 RPS9 PEDS1-UBE2V1 H2AX MCM7 SPTSSA HK2 CENPM DHX57 OSBPL9 ASF1B STC1 B2M SLC33A1 JARID2 RBM14 HDAC1 ATAD2 RPLP1 PIK3R3 GPHRB THG1L PDIA4 UBE2C MAPRE1 MANF SETD5 CDC25A MLEC POLA1 ACTMAP GPHRA TBCCD1 DCTN4 HMGB1 PSME2 GSTZ1 SRSF2 GTF2E1 HDHD5 KANSL2 NSD2 SIX1 ETAA1 ESPL1 HNRNPR RACGAP1 KIF23 AIMP2 XPO1 HMGB2 PIMREG DOLPP1

Column: msb201237-s2.xls-Supp_Table_4a-miR-326
Caption: Supplementary TablesSupplementary Tables 1–4, 6
Genes (70): GABRB3 RCAN2 DTX4 AKT3 EPB41L1 RAP2A LARP1 YBX2 HMGCR PLXNA2 SRPRA GABBR2 CLSTN1 INO80D PCDH9 BCL2L1 ARPP21 NCALD ERBB4 PIP4K2C PI4K2A SNCB FAM53C GGA3 DYNLL1 GPI CACNB1 PAX8 CPLX2 ATP2B2 CELSR3 DLG3 TWIST1 CLCN4 CORO2B WHRN COPS7A DLGAP2 SH3BGR ADGRL1 PHLPP2 ELK1 UBE2O NR6A1 GPRC5B CIT ARID5B KIAA0513 FOSB CRIM1 PALM EGR4 PPP3CB NRXN1 VPS39 SPOCK1 BCL11B RUNDC3B FAIM2 BTBD3 CBX7 PPP1R12B SPRY2 MAPK1 NLK SLC25A23 TMEM127 ATXN1 SLC8A2 RBFOX2

Column: msb201237-s2.xls-Supp_Table_4a-miR-19
Caption: Supplementary TablesSupplementary Tables 1–4, 6
Genes (172): MAPK1 ARIH2 LEMD3 GRM7 KIF1B ELAVL2 LGALSL SLC9A1 BSN CHD5 ETV5 GRSF1 SV2A PPP6R1 MEF2A MAP3K12 CARMIL1 ENC1 SNPH ABR RAPGEFL1 WBP2 TIAM1 ZFYVE9 ANKRD12 PEX5L SCN8A ATP10A NBEA R3HDM2 ATP6V1B2 TOM1L2 SHANK2 RNF11 RTN1 SATB1 ERBB4 WAC MEF2C WNT7B MAPK6 SLC31A2 MID1IP1 ATRX WDR47 FMR1 DTNA ARHGEF12 MAGI2 GJA1 RAPGEF4 ANXA7 PLCL1 ATXN1 GULP1 ADRB1 WNK1 PPP6R2 EIF4A2 PTPRD PRKACB SMARCA2 SLC24A3 SYT1 ITPR1 UBE2D2 ASAP2 ITPKB AUH JCAD PCDHA12 SCN1B NOL4 SLC9A6 PPP1R3C HLF SCN2A SLC1A2 BCAR3 TOGARAM1 RAI2 PTK2B ARPP19 DOCK3 CLIP1 DDX6 CAMTA1 CREBL2 ARID5B DIPK1A ANO3 ZBTB18 USP33 RBFOX2 ST8SIA3 KIF3A NLK HPRT1 CYLD NR3C2 GNAI1 CHST1 F3 MARK2 ARL8B CAB39 ADSS2 RALGPS1 NPTN UNC13A CBX7 ZER1 PSD KCNA4 BLCAP CUX1 MFSD6 LIMCH1 TMEM47 GRIN2A SLC17A6 IGF1 SHTN1 PAK6 MACIR KRAS PLCB1 DGKG HDAC4 RAPGEF2 DKK3 TSPOAP1 SYBU SEC61A2 ZMYND11 EFNB2 S1PR1 GABRB2 TSC1 NCALD LRRK1 AFTPH STK39 ZDHHC7 MBNL2 ATP2B2 TESK2 SYN1 TLN2 SRGAP3 VAPA WDFY3 ZNF804A SEMA6B MPRIP ATP2C1 C2orf42 MYT1L MTUS1 ADGRL2 TGOLN2 RGL1 KIT SLC48A1 PRUNE2 KCNJ2 SNX27 SIN3B EMX2 MRTFB EPS15 PARM1

Column: msb201237-s2.xls-Supp_Table_4b-GABP
Caption: Supplementary TablesSupplementary Tables 1–4, 6
Genes (746): PPP1CA ITPRID2 IMPA2 MINPP1 SNX5 NOL12 KARS1 SLC52A2 BMAL2 SHOX2 NIPSNAP2 ZSCAN9 PARPBP APOL6 HNRNPA2B1 KCTD5 HNRNPAB PAPOLA TMEM230 PCDH12 GSPT1 PAF1 SYNCRIP CTBS ECI1 TEAD4 ZNF606 TNFRSF12A ZNF83 GTF2H3 NFATC2IP CAPN5 EIF2B1 CYBC1 MCM7 MSX1 SKIC8 AP3B1 DAPK3 DOK1 CANX NIP7 RPS7 FKBP10 SEC11A SMC4 OAS3 MTCH2 HOXC10 KHDC4 MRM2 SZRD1 VASH2 FAM111A UPF3A URB2 NF1 CCT2 MARK3 PKN2 NOC3L TNPO3 TM7SF3 FZD7 GNAI2 IER2 ZFC3H1 MICAL1 REXO4 DCLRE1C TRIP13 AATF NFKB1 DDX5 UBE2E1 PPP1R13L ACO1 MAP3K7 NCBP1 CDKN1A GLT8D1 ZBTB10 ZNHIT1 NMI S100PBP MED13 ODF2 CDYL TEAD1 GOLGA1 TGIF2 NOL11 PLXNB2 TCF7L1 P3H4 CHUK RSL1D1 CMTM6 GRB10 SNRPD3 RCC1L GMPPA CCN1 NOD2 CSAD KBTBD2 TBCCD1 LSG1 HAUS3 ANP32B PUM3 TLK1 KIF18B MACF1 OLFML2B IL13RA1 PLAAT4 HYAL2 MYH9 SLC4A2 CDK5RAP3 ZFP37 CHST3 TMBIM6 PLS3 ZNF518A CPT2 ESPL1 NUDT1 MRPL40 SP2 BACH2 GCN1 NOC2L CALU XRCC5 CAAP1 MGAT1 TMEM33 YEATS4 SLC2A4RG PTTG1 HEBP2 RPN1 RHOQ EMC6 ABI2 SPRY4 MFAP3L RFNG PSMD13 CSNK1D NCBP2 ORAI3 CIB2 IKBKB WDR73 ELAC1 ERH ALDH9A1 USP24 MRGBP CTSO MEMO1 KLF10 NUP54 SUMO2 ZNF672 DERL1 EIF4E2 GOLT1B ZNF532 NCAPH UBTD1 AEN BST2 MAP2K3 TMCO1 CCNJ EPAS1 SCYL2 TRIP6 JRKL TRABD TMED3 ABCD4 KIF20A ERF WDR1 ARHGEF7 CTDNEP1 SOX13 RPL10 TCTN1 HAUS5 HES1 TBCE M6PR SPOUT1 TSPAN9 RPL36 UBE2G1 RDX PSME2 JAG1 IFT81 C8orf33 CADM4 SAR1B MED13L GCSH MKLN1 ASCC2 KRIT1 GINS4 KIF23 SNAP23 TYMS PRMT3 PGM1 MAVS DPM2 RBM38 BMPR1A RFWD3 GPC1 NOSIP TSR1 APBB2 DNAAF5 NUP98 PNN ATAD2 COMT HMGN4 MUS81 E2F8 ACIN1 NKIRAS2 PLAUR TAPBPL TPRKB ING1 ARF4 FZD2 PRIM1 ZNF611 DNAJC2 CHMP2A KIF4A TAX1BP3 STT3A DDX21 SF3A2 P3H1 EFNA1 SLC25A15 SETD6 MAP4 PTBP1 HDHD5 SGPL1 GID8 TOM1L1 IGF2R BUD31 CUL4A FANCI ZNF528 PEPD APOBEC3B KDELR1 MFAP3 NUP43 SPATA6 DNPEP DLGAP5 RER1 CD63 WDR91 CAST LAMB1 SOX12 CARHSP1 COA4 LONP1 EOGT MINDY1 KDELR3 ETV1 FARP1 ZNF468 NSUN5 PALB2 ADAM10 RND2 TAGLN2 GOLPH3 FBXO46 S100A2 LMF2 MYL12A MED17 RSBN1 GATAD1 MTHFSD TUT7 CASP8 HMBS PRKAB1 HNRNPF HEG1 JPT1 KCTD9 NEDD4 NIPBL SERPINH1 DIP2A MIOS NSD2 MYCBP LAP3 XPOT C1RL INTS13 TRAM2 ABCC4 IFITM3 ZNF557 IPO4 LIG1 HSPE1 COL16A1 EP300 CHST11 NES TTI1 RPS5 SUGP2 ADSL RUVBL1 ITGB5 SCAMP2 IRF7 TDP1 MLEC SLC10A3 TOP2A CDK2AP2 ELP5 CNOT2 PCBP2 TMA16 EFEMP2 TRIM38 TMEM39A BCCIP ZNF45 LAS1L BANF1 FOXN2 C2orf72 PBX3 RALY YAP1 UNC45A ACAD10 KATNA1 CEPT1 SETD5 SIVA1 ABHD5 YTHDF1 CKS2 MOSPD3 EIF2B2 PATZ1 APPL2 LDAH CDK4 ZNF419 NUP50 LRRC42 AKT1 ATAD2B SH3GL1 NELFCD DYRK2 RPL29 G0S2 MT1X HNRNPA1 UGGT1 AHCYL2 CDC7 SEC24A APRT SDF4 JAM2 DDIT3 MLH1 CBX3 DDX19B C11orf24 ABCA1 MRPS16 AQR MFSD1 ZC3HAV1 GCA WRNIP1 DDX31 SEC61A1 SPAG5 RNF138 CCNL1 SMARCC1 PIMREG CTNNA1 PLXNB3 HSP90B1 SSR2 CSNK1A1 FLII VAMP3 RPS21 HAUS6 SREK1 KITLG RBBP4 KMT5B PODXL BTG3 IGFBP3 GALNS GATAD2A DCAF7 TDG SLF2 LRRFIP1 STX18 LGALS1 FAM114A2 PIGF ASF1B DCTN5 BZW1 NUP155 TNFRSF1A RPGRIP1L RBCK1 BPNT2 CENPQ WRN GSTK1 USP34 PLOD3 CFAP298 VEZF1 UBA2 YBX3 PRMT1 RPS25 SSR4 MED12 RALA PYGL GANAB CHD7 CEP192 COL6A2 CEP57 ZFAND6 SRR MKRN1 SLC20A2 HOMER3 ALG6 YJU2B CHD1 KHSRP OGFOD1 IDH1 TRIB3 GAR1 TUFM HOXC6 ZNF274 FBXL12 TXLNA YKT6 SCNM1 ATP8B1 EMG1 ATM PPP4R1 IRF3 ADAMTS5 VAMP5 LPP PSME4 HOXA10 ZDHHC6 UGGT2 MYO1C SERPINB6 SP3 PFKFB3 NME3 EDEM2 GNA12 CCND1 TGS1 SDC1 PPP1R14B TM9SF3 UBR7 CRK MSH6 WIPI1 UBE2L6 PFN1 AURKA HMGCL PFAS RCAN1 TAF11 SEMA5A CYREN PCNP RBM28 CNPPD1 ATAD3A POLR2F RASSF1 GNAI3 MDK KAT2B COL18A1 LAPTM5 ARC TMEM248 XRCC1 MAGOH TMED9 SEC61G NTHL1 FBL CHSY1 SPAG4 ACADVL ZNF148 CKS1B MFN1 ELOA GADD45B DNAJC1 ANKFY1 TYK2 SEC13 BTF3 NOP2 EVC HAT1 PCGF2 PPP6C RFC2 MRPL58 RAP2C PAN2 CDC45 AHCY MELK EIF2AK3 ACTN4 TSEN34 MICALL2 JADE2 ITM2C RPL3 GNPAT RPS10 NT5E CSRP2 DDX56 PMM2 ZZZ3 PTPRG TFCP2 UCKL1 TMEM87A PTTG1IP SPG21 CACFD1 DDX19A EIF4EBP2 FTSJ3 TGFB1I1 DBR1 RALGDS FBXW2 FAH VGLL4 IFITM2 NASP CREB3L2 TRIM21 PLPP3 THG1L KCTD12 SNRNP200 HIBCH TINF2 AIDA PHACTR4 PUF60 DAZAP2 KIF14 TRMT5 MAML1 DDOST NCSTN SMC6 SLC39A6 SLC38A6 SSBP1 ETHE1 TRMT13 RARG WDR83OS SOWAHC BANP WDR26 RPS19 PPIB IFT56 SNRPE DLG5 WDR45B TNIP2 RRM1 THBS1 ATF4 CAPRIN1 RFC5 MAPK1IP1L VAT1 CDK2 DKC1 SORBS1 ALG3 CHPF EML3 PEX13 FXR1 RBPMS MYBL1 DDX49 CEP55 NECTIN2 RECQL KNTC1 ZNF593 TARS1 VPS37B NUDT21 F2RL1 PLAG1 PLGRKT TAF1A CENPB ZFP36 SAXO6 LSM1 PPP4R3A ELK3 AXIN1 WDR55 ATG16L1 NAV2 JUNB PDIA6 PGAP6 SPC25 ZNF180 STX10 AHCTF1 STAT5B HOXA7 IRAK1 SLC75A1 TMEM208 UBXN4 PFDN5 PCM1 S100A3 UIMC1 EPHA2 MCM2 ALG8 STIL SNRPF GLCE PDCL ZXDC PPAN SEC23IP OXLD1 LSM14A GPATCH8 ETV6 PPP2R1B SMARCD2 VMP1 AUP1 BAZ1B ELF2 CLU WDR3 THAP11 EGR1 SLC38A10 CORO1C HSPD1 DDX39A TPP1 RNF4 POLD4 STAG2 S100A10 SLC35D2 HMGB2 TIPIN RAB8A STAT1 OXA1L PKM ETAA1 EGR2 RFC4 RARA GTF2A2 ACADM SLC25A24 MEN1 EFNB1
